Paper: PMC11668090
Gene lists read by software from the paper's tables and supplementary files (Rummagene). Names were converted to human gene symbols, whatever the organism studied; row order is not kept.

Column: 12915_2024_Article_2094.nxml-Table_1-Gene
Genes (15): TOMM40, SSR4, TMED10, AGR2, LYZ, GPX4, GNB1, MUC2, RACK1, MT-ATP8, TMED7, REG4, SMIM22, MIF, CDC42

Column: 12915_2024_Article_2094.nxml-Table_2-Names
Genes (7): PCNA, CLCA1, LYZ, GAPDH, FCGBP, CGA, ZG16
